Paper: PMC9122932 (part 13 of 23)
Gene lists read by software from the paper's tables and supplementary files (Rummagene). Names were converted to human gene symbols, whatever the organism studied; row order is not kept.

Column: 41598_2022_12610_MOESM2_ESM.xlsx-Supplementary_Table_S11-Unnamed_11
Caption: of patients in the BKT cohort are shown in Table 1 and Supplementary Table **S1**  Supplementary Tables
Genes (114): BCL3, STAMBP, JMJD6, LYN, PTCRA, HIF1A, STK17A, NLE1, IRS2, GATA3, LRRK2, CCL2, BAK1, RAPGEF2, TP53INP1, SPOP, LGALS13, ING2, TGFB2, HEY2, RFPL1, PDCD1, AKAP12, HLA-G, RNF183, BCL2, THEM4, HTRA2, NLRC3, HMGB1, GAS6, DDIT3, DAXX, PIK3CA, TNFRSF10B, LTK, PIP, CAST, NOX1, ZNF385A, TRAP1, XKR7, EP300, TBX1, MSX1, HIPK1, AKT1, PTEN, IVNS1ABP, LPL, FOXP1, TREM2, BCAP31, GNGT1, DIPK2A, CLC, E2F1, HMOX1, PPP3CC, CASP8, FGF21, APOH, RET, IDO1, BACE1, CDKN2D, PDCD10, GPR37, STK3, IL4, NOTCH1, CARD16, ILK, NLRP3, UNC5B, PAWR, FASLG, NOC2L, PIAS3, USP17L12, MT-CO2, FGG, PGAM5, SIRT1, FAIM2, CLEC7A, CPNE1, TCP1, GIMAP8, GDF5, PARK7, RBCK1, SOD2, CCL5, RACK1, PPP1R13B, BAX, DNASE2, TMEM14A, C4B, PRKN, NFE2L2, NMT1, ITPKB, GHSR, YWHAQ, MUC1, HYOU1, PARP1, WNT5A, LILRB1, IPMK, CSF2, IL10

Column: 41598_2022_12610_MOESM2_ESM.xlsx-Supplementary_Table_S11-Unnamed_12
Caption: of patients in the BKT cohort are shown in Table 1 and Supplementary Table **S1**  Supplementary Tables
Genes (108): MT3, AGAP2, SRPX, TNFRSF13C, HMGB2, STK4, BAX, ANGPT1, CTNNB1, NLRP2B, LILRA2, RIPK3, JAK2, CLU, NOD2, TRIAP1, GAS6, TMC8, JAK3, FGF21, MLKL, NUPR1, PAX2, BCL10, HSPB1, LGALS14, CCR5, SPOP, ENDOG, MPV17L, RPS3, E2F2, NONO, TNFRSF1A, USP17L13, F2RL1, ALOX15, HIPK1, TNFRSF10A, CHL1, BNIP3, IL12A, PTK2B, IVNS1ABP, KITLG, HNF1B, ALOX12, GRINA, GSDME, PTCRA, RACK1, HMGB1, EYA4, RPL26, PARK7, ZC3H8, ST18, XKR8, BCL2, ICAM1, PRELID1, MIF, PINK1, EPHA2, ANXA1, DEDD2, FGF10, GPER1, FBXW7, NCK2, HMGCR, MET, DFFA, PIH1D1, COL4A3, PMAIP1, SLC25A5, DDX3X, SYT11, HGF, FASLG, TXNDC12, SLC25A4, ABL1, SPN, PPP3R1, CEBPA, MUC1, CD274, TP53, DAB2IP, TSC22D3, CCN1, MTOR, PIK3CG, ZMYND11, IL10, GPX1, PRKCQ, IDO1, HTRA2, PCSK9, HMGB4, YAP1, IL6, MAP3K5, RBM5, BCAP31

Column: 41598_2022_12610_MOESM2_ESM.xlsx-Supplementary_Table_S11-Unnamed_13
Caption: of patients in the BKT cohort are shown in Table 1 and Supplementary Table **S1**  Supplementary Tables
Genes (105): SERINC3, CREB3, GHRL, REST, GPX1, GPAM, POU4F2, HIPK2, RAG1, ARRB1, IL12B, JAG2, LEF1, PELI1, EYA1, BIRC2, IRAK3, AURKB, CASP2, NES, RFFL, PRKN, IL6, BAX, LRRK2, USP17L17, EFNA1, ATF2, NUPR1, HIF1A, PRDM11, PAWR, BCL6, ACAA2, CCR7, MMP8, CFLAR, MAPK8, ENO1, GSK3A, ENDOG, CDK4, CTSH, DDX3X, WNT5A, TSPO, ARG2, GAS6, PPP3CC, MUC1, FAS, GHSR, PARK7, GATA4, SIRT5, DDIT3, TRAF2, MLLT11, TSC22D3, FLCN, HEBP2, RRM2B, CLN3, APAF1, SELENOS, CTNNA1, MARCHF7, BOK, RNF41, HCAR2, IL10, MIF, ICAM1, PTCRA, LGALS13, ACIN1, DICER1, IFNG, TICAM1, PAX8, MFN2, ABL1, FGFR1, SYK, PYCARD, BBC3, NFKBID, EP300, HSPA1A, LGALS9, CXCR2, EIF2S1, HGF, CIB1, THBS1, JAK2, TAF9B, FAF1, FHIT, INS, TNFRSF1B, TCP1, CARD8, GPS2, ADGRB1

Column: 41598_2022_12610_MOESM2_ESM.xlsx-Supplementary_Table_S11-Unnamed_14
Caption: of patients in the BKT cohort are shown in Table 1 and Supplementary Table **S1**  Supplementary Tables
Genes (101): EPO, GAS6, ANO6, XKR5, PDIA3, ZSWIM2, APOH, LY96, FOXP1, IFNGR1, PDX1, PTPN1, ORM1, VDR, LILRA4, TMEM161A, SNW1, PSME3, BTK, PPP2R1B, HIPK1, TIMP3, EYA2, ATF4, RAC1, DICER1, TSC22D3, GSK3B, GRN, IL4, E2F1, CD274, PYCARD, IL17F, CNTF, CRKL, GSTP1, USP17L18, IL7R, CYBA, UBQLN1, ZC3H8, MCL1, CCL5, ITGA4, SGK3, SIRT4, TRIAP1, FAF1, RFFL, CX3CL1, GDF5, PINK1, FGA, EFNA1, THBS1, LBP, RIPK1, NUPR1, FASLG, TFAP4, RRN3, PANO1, AKT1, MAPK7, TRIM32, LYN, DAP, SELENOS, IRF3, PPARGC1A, SFPQ, UBD, CREB3, LRP6, TP53, PARK7, XKR6, PPP3R1, PSMB11, SIRT1, HMGB2, ERP29, ERN1, TAF9, SLC46A2, ANGPT1, TIGAR, BAD, NCOA7, GCLC, CHD8, PKN1, CASP3, STK25, BIRC3, PRKN, GATA2, BMP4, CD74, HSF1

Column: 41598_2022_12610_MOESM2_ESM.xlsx-Supplementary_Table_S11-Unnamed_15
Caption: of patients in the BKT cohort are shown in Table 1 and Supplementary Table **S1**  Supplementary Tables
Genes (94): CAAP1, ADAM10, SOD1, DNM1L, TREX1, PRPF8, BAK1, CDIP1, AKT1, IPMK, DEFB114, HMGB1, CIDEA, CIT, TRIAP1, PAX8, HSH2D, CXCR2, MIF, CECR2, EDARADD, XKR9, CASP9, HCLS1, ERCC6, NUPR1, LILRA5, ATAD5, BAX, BOK, RAC2, SIRT1, PEA15, CNTFR, ZC3H12A, ARRB2, GRIK2, FCER1G, CYLD, NFE2L2, HIPK1, INHBA, BCL2L1, PELI3, PINK1, GATA3, DLC1, TP53BP2, RAG1, TOPORS, TP53, PPARG, PTEN, GATA2, ORM2, PARK7, FYN, CEBPB, MAPK8, F2R, GZMB, JAK2, TLR1, APOA1, MAGEA3, IL6, EFNA1, USP47, ADORA2A, TICAM2, HMOX1, USP17L19, NAIF1, FGB, SFN, NFKBID, KDM1A, IRF7, MEF2C, EYA3, PARP1, HYOU1, RIPK3, IL13, BCL2, SLC39A10, PRELID1, HMGCR, IDO1, LGALS16, HIF1A, CYBB, PIAS4, CLU

Column: 41598_2022_12610_MOESM2_ESM.xlsx-Supplementary_Table_S11-Unnamed_16
Caption: of patients in the BKT cohort are shown in Table 1 and Supplementary Table **S1**  Supplementary Tables
Genes (92): ZC3H12A, BLOC1S2, PPP1R13B, CIDEA, GLI3, HIF1A, NOX1, F3, MAVS, UNC5B, HSPB1, BCL2, LTBR, AKAP12, ERBB4, MAP2K4, NCK1, ACKR3, PTEN, PRR7, SOD2, FGF21, SLC25A4, P2RX7, JAK3, TLR4, ILK, TMEM106A, ARG2, BNIP3, PTPN22, GABARAP, PELI1, TMBIM6, TAF9B, UCN, CXCR2, MYBBP1A, IRS2, KDR, BDKRB2, GPER1, PIP, CORO1A, FGA, RFFL, AKT1, PSMA8, CCL5, BID, SIRT1, FGG, HEY2, GRIK5, FAS, RNF183, DDIAS, HNRNPK, IFI6, PPP1R15A, CDK5, KPNA1, SLC7A11, HSPA1A, USP17L20, ELL3, CTSL, ICAM1, DDT, BAD, HMOX1, PARK7, CTNNB1, BAX, LRRK2, RTKN2, XKR7, IL2, DLC1, VSTM2L, GATA3, CDKN1A, ITPKB, THBS1, IL27RA, NONO, PLCG1, ATF4, RBCK1, WNT5A, CLIP3, DAPK3

Column: 41598_2022_12610_MOESM2_ESM.xlsx-Supplementary_Table_S11-Unnamed_17
Caption: of patients in the BKT cohort are shown in Table 1 and Supplementary Table **S1**  Supplementary Tables
Genes (91): SLC7A11, WFS1, FGA, P4HB, ITGAV, FASLG, COL2A1, BIRC2, NOD2, TRIM13, CCAR2, ALOX12, FAIM2, HYOU1, GIMAP8, KPNB1, RRP8, RRN3, IFIH1, BCL2L12, MEGF10, CHRNA7, H1-0, CYP1B1, PRKCI, PPARG, CCR2, RIPK1, UBE2J1, ARG2, PYDC1, UBE4B, GATA1, FAS, PDCD1, NR1H4, TMEM102, MEF2C, SOD2, PDCD4, IVNS1ABP, NACC2, POSTN, FZD9, OPA1, PRKCQ, PTPMT1, IFI16, CASP8, DDIAS, FYN, IRF3, BAK1, LGALS13, FGB, AKT1, CHCHD10, BCL10, USP17L21, RFFL, BMP4, EGLN2, COMMD7, FGF21, TMEM161A, GSK3A, IL7R, HSF1, NOS3, SFRP1, DFFA, BID, MAL, INS, SNW1, NLRP1, BBC3, TP53, LGALS9, IL2, DHX9, JAK2, ADORA2A, BMP7, NOC2L, IL4, NME5, MARCHF7, GAS6, DBH, ZC3H8

Column: 41598_2022_12610_MOESM2_ESM.xlsx-Supplementary_Table_S11-Unnamed_18
Caption: of patients in the BKT cohort are shown in Table 1 and Supplementary Table **S1**  Supplementary Tables
Genes (87): FASLG, STK4, EGLN3, NOC2L, SOD2, FBXO7, TIRAP, SERPINE1, FGB, GATA4, CDKN1A, BCL2, MOAP1, CDKN2D, BECN1, TNFSF13B, PIK3CB, GRINA, EYA2, IL7R, ATF3, CTNNA1, LCK, ST18, BTG1, TAF9, COL2A1, DEDD2, XBP1, CTSC, AURKB, BLCAP, YBX3, NUPR1, TYROBP, SIRT1, CAMK2A, IGF1, LGALS3, USP47, JAK2, PYDC2, NFKBID, GDNF, NOTCH1, AGER, TMEM14A, GCG, ITGB3, DOCK8, CLU, ING2, LTK, IL10, BIRC3, BAX, TRIM32, LPL, FGG, IRF3, NMT1, FOXP1, IRF7, ENDOG, BEX3, USP17L22, PRKN, CD44, VNN1, WNT5A, CSF2, DNAJB6, ANGPT1, HMGB1, CD274, SPI1, GHRL, GAS6, CD248, ARL6IP5, IL13, CX3CR1, GHSR, CARD8, BOK, SLC39A10, DFFA

Column: 41598_2022_12610_MOESM2_ESM.xlsx-Supplementary_Table_S11-Unnamed_19
Caption: of patients in the BKT cohort are shown in Table 1 and Supplementary Table **S1**  Supplementary Tables
Genes (83): ENDOG, HTRA2, AARS1, LRRK2, STK4, PTTG1IP, NF1, BCL2L1, PARK7, TFDP1, AGT, FGF10, RAMP3, GPER1, BCL6, C5AR2, PPARGC1A, HNF1B, PAX2, MCL1, HIF1A, RACK1, PDCD4, MTOR, BLOC1S2, CAMK2D, CYLD, ITPK1, AKT1, ACKR3, CCL2, NLRP2B, GATA4, RPL11, RBM10, GPAM, CSF2, HMGB2, CAV1, CIDEA, LGALS9, CD74, SYVN1, PMAIP1, ZSWIM2, FBXW7, CASP14, FZD5, ERRFI1, MIF, NUPR1, BCL2, ITPKB, IDO1, CAPN10, PTCRA, FAIM, PRELID1, SLC25A5, PIAS4, CXCR2, TP53, FADD, FZD9, FNIP1, APOH, ERO1A, GAS6, PPP1R13B, PHLDA3, MAPKAPK2, NOL3, PIK3CD, TICAM2, ZMYND11, PDX1, CSNK2A1, FCER1G, TXNDC12, ITGA1, LGALS3, PEAR1, KDM1A

Column: 41598_2022_12610_MOESM2_ESM.xlsx-Supplementary_Table_S11-Unnamed_20
Caption: of patients in the BKT cohort are shown in Table 1 and Supplementary Table **S1**  Supplementary Tables
Genes (85): SLC46A2, GPR18, PAK2, MAP3K5, MFN2, CAPN2, PAM16, ZNF675, AZU1, KDR, RAF1, ARMCX5-GPRASP2, CCAR2, CTSH, JAK3, TSC22D3, ARF6, CD74, IVNS1ABP, IDO1, XRCC2, UBE2K, TNFRSF8, SERINC3, FXN, CSNK2A2, XKR5, SLC35F6, LGALS14, TGFB2, C1QTNF4, PDCD4, PMAIP1, G0S2, GSK3A, CDKN1B, TNFRSF21, FAP, IL2RA, ABL1, ITGAM, CASP8, EDAR, ANGPT1, GHSR, COA8, TMC8, MSH2, APAF1, PDCD1, FADD, RNF183, CD27, SELENOS, ECSCR, BID, FAS, CREB3L1, HSPA1A, ATAD5, GPX1, RPL26, DLX1, LEF1, PTPN2, NFE2L2, SIRT1, BCL2L13, BTK, GPS2, FRMD8, YAP1, BAG5, MAPK7, ILK, XKR4, USP17L15, AGAP2, TFDP2, NOX1, AGTR2, ZNF385A, RGCC, FGG, RIGI

Column: 41598_2022_12610_MOESM2_ESM.xlsx-Supplementary_Table_S11-Unnamed_21
Caption: of patients in the BKT cohort are shown in Table 1 and Supplementary Table **S1**  Supplementary Tables
Genes (81): CTH, NACC2, SERINC3, CD274, GAS6, CFLAR, GSK3B, HSH2D, NFE2L2, PPP3CC, ADAM8, HGF, SIRT2, CLN3, ZNF385A, PSEN1, AKAP12, EDA, HSF1, RAD9A, XKR9, BCL2L1, ACAA2, IFI6, JAK2, MTCH1, THBS1, FOXP1, TP53, BOK, SELENOS, SFPQ, TNFRSF1A, PAK2, XKR8, GLI3, IRF7, SERPINE1, PYCARD, ELL3, ARRB2, EFNA1, CTNNA1, MEF2C, EN1, ARG2, DAB2IP, CIDEA, CUL3, FASLG, MFN2, YBX3, PARP2, HLA-G, HSPA1B, CLU, CXCL12, ANKRD2, MUC1, ADAMTS13, HTRA2, BAX, HERPUD1, CTTN, PIP, LY96, RPS7, CCDC3, ERP29, JUN, SLC7A11, PAM16, FAIM2, CCL5, PHLDA3, GNB1, GPER1, RAG1, APAF1, NET1, HAVCR2

Column: 41598_2022_12610_MOESM2_ESM.xlsx-Supplementary_Table_S11-Unnamed_22
Caption: of patients in the BKT cohort are shown in Table 1 and Supplementary Table **S1**  Supplementary Tables
Genes (79): IRF3, NUPR1, PPP3R1, BCL6, IL6, AKT1, CCL5, HIPK1, ZBTB20, PRKCQ, GCG, MAL, PRELID1, CTNNA1, TMBIM1, MET, GNGT1, CNTF, FAM162A, RHOG, GPR37, LRRK2, NOC2L, PINK1, EN2, PPP2R1B, RPS27L, TFDP1, COL18A1, CAV1, PPIF, ZSWIM2, SFRP2, RGCC, PARP1, API5, MT3, CREB3, GSTP1, IRS2, BDKRB2, HSPA1A, FYN, BCL2, NOD2, ERP29, MLLT11, HMGB2, CHI3L1, BCL2L1, SAP18, MCL1, DNASE2B, TNFRSF12A, AKAP12, RFFL, IL7R, TP53BP2, RHOA, SGK3, LGALS13, LGALS3, CYLD, GATA2, ARHGEF2, PTPN1, H2BC11, LRP6, TNFRSF1B, ABL1, KITLG, MPV17L, NONO, GZMB, ICAM1, BCL2L12, IL1A, ITPKB, ANGPTL4

Column: 41598_2022_12610_MOESM2_ESM.xlsx-Supplementary_Table_S11-Unnamed_23
Caption: of patients in the BKT cohort are shown in Table 1 and Supplementary Table **S1**  Supplementary Tables
Genes (78): MT-CO2, HMGCR, KPNA1, SHISA5, CCL5, HSF1, CD274, VDR, ADIPOQ, MIF, TP63, DAPK3, SFRP2, BCL3, ARRB1, ATF3, ERBB3, BCL2L1, CDKN2A, LRP1, MAPK8, AKR1C3, LGALS14, HIPK3, CNTFR, ITPK1, IL1B, JAK3, GPX1, HIPK2, CD44, FASLG, LGALS13, PDPK1, WWOX, FCER1G, LGALS9, HTRA2, STK25, IDO1, PIAS4, GSN, EYA4, APAF1, PYCARD, HMOX1, PELI3, TCP1, CYLD, ADAMTS7, DAB2IP, TP53, PTPN2, F2RL1, P4HB, ACVR1C, MARCHF7, HSPA1A, GATA3, BAK1, YWHAQ, TP73, RIPK1, MSX1, TFDP2, BEX3, BCL10, SOD1, NFE2L2, FBXO7, NMNAT1, BIRC2, MLLT11, CTNNB1, PDX1, ZNF385A, HMGB4, HIGD1A

Column: 41598_2022_12610_MOESM2_ESM.xlsx-Supplementary_Table_S11-Unnamed_24
Caption: of patients in the BKT cohort are shown in Table 1 and Supplementary Table **S1**  Supplementary Tables
Genes (77): MAP3K5, UBQLN1, KATNB1, STK17B, SOD2, BAD, IGF1, EYA1, SIRPA, SNAI2, CD74, PRKN, YWHAB, BMP5, TP53, AIFM3, PAWR, FOXL2, FAM162A, PMAIP1, FYN, BMP4, HLA-G, GPAM, FADD, ARG2, CD274, HSF1, BCL2L1, IL7, NOS3, IL4, WNT5A, HDAC2, PELI1, CEBPB, NR1H4, ITPR1, AURKB, CX3CR1, PAX8, NUPR1, MAPK7, CYLD, PIK3CB, KPNB1, ICAM1, RPL26, CHUK, DEDD2, NCK1, PTK2B, FGF21, TAF9, CARD9, CHCHD10, BAX, SIRT1, F2R, LYN, DDIT3, TRIAP1, HMOX1, PYCARD, HIF1A, BIRC3, GATA4, TRAP1, VSTM2L, FZD3, JAK3, CD40, GPX1, RIPK3, MFGE8, PLCG1, BBC3

Column: 41598_2022_12610_MOESM2_ESM.xlsx-Supplementary_Table_S11-Unnamed_25
Caption: of patients in the BKT cohort are shown in Table 1 and Supplementary Table **S1**  Supplementary Tables
Genes (70): NOX1, STK17A, CASP3, SNAI1, NUPR1, DEDD2, CIDEB, PRAMEF27, CLEC7A, TLR6, ADORA2A, MYBBP1A, CD40LG, TP53, APAF1, IL6, SLC46A2, FNIP1, TP53BP2, ATF4, HLA-E, NME5, CDIP1, ANXA1, IL10, IL2, MDK, DDX3X, PDE8A, GRINA, DAPK1, IFI6, RAB14, SERPINE1, TICAM1, PIK3CD, YWHAE, RNF34, BRCA1, CFLAR, MAGEA3, NKX3-1, TAF9B, IL4, BAK1, CARD8, CARD16, PML, PYCARD, BBC3, DDIT3, ROBO2, NR4A3, HGF, BOK, HSPA1A, GSKIP, HMOX1, ARG2, DOCK8, FAS, SLC7A11, FZD5, PRKCI, PTK2B, CHEK2, FAF1, EYA2, RPS3, INHBA

Column: 41598_2022_12610_MOESM2_ESM.xlsx-Supplementary_Table_S11-Unnamed_26
Caption: of patients in the BKT cohort are shown in Table 1 and Supplementary Table **S1**  Supplementary Tables
Genes (70): IL13, FIS1, PDK1, ATF2, MMP8, MIF, SIX3, GATA1, CD74, HMGB1, YWHAG, TNFRSF13C, CIDEB, PARK7, GFRAL, FASLG, HCLS1, HSH2D, MCL1, BNIP3, SPN, TMBIM6, BID, ARHGEF2, HDAC1, GSDME, PPP1CA, DAPK3, HSPA1B, SENP1, PDCD4, HSF1, MAP3K5, TP73, ICAM1, IL10, SELENOS, TRIM32, NOC2L, PSME3, HTRA2, UNC5B, TREM2, NEUROD1, IL2RA, LGALS3, HIF1A, CX3CR1, ZC3H8, HINT1, RAG1, HAND2, POU4F2, PMAIP1, VNN1, PML, PDCD10, CTTN, DFFA, NOD1, CD248, STK26, UBB, KITLG, TAF9, CIB1, BAX, TNFAIP3, EYA3, AIFM1

Column: 41598_2022_12610_MOESM2_ESM.xlsx-Supplementary_Table_S11-Unnamed_27
Caption: of patients in the BKT cohort are shown in Table 1 and Supplementary Table **S1**  Supplementary Tables
Genes (70): FOXO3, ANGPT1, LGALS3, APOA1, BMP7, NFKBID, CYBA, ATF4, PRELID1, YWHAH, PTEN, WFS1, PSAP, DFFB, PTPMT1, ENO1, PARK7, BOK, FAIM, HIF1A, CCL5, PPARG, BAD, IRS2, ITGA4, DDIT4, PARP1, PTTG1IP, MCL1, BCL2, LGALS9, TEK, DLC1, HNRNPK, ORM1, AGT, FLCN, GDNF, FGF8, PAM16, ASCL1, CXCL12, GPR37, PML, MIF, RFFL, ARG2, NFE2L2, ARRB1, UNC5B, HIP1, SFN, YWHAB, TPT1, HYOU1, XKR8, CDK5, HSPB1, P2RX7, FASLG, GAS6, NOL3, TRAF2, DAXX, EXOG, PPP2R1A, IFNG, PIAS4, SYK, SPATA2

Column: 41598_2022_12610_MOESM2_ESM.xlsx-Supplementary_Table_S11-Unnamed_28
Caption: of patients in the BKT cohort are shown in Table 1 and Supplementary Table **S1**  Supplementary Tables
Genes (70): ARRB2, FNIP1, SORT1, IKBKB, SERPINE1, FADD, SFRP2, SLIT3, LBP, FBXW7, GHSR, MAP3K5, GCLC, HCAR2, PYCR1, ATAD5, BAG5, ARL6IP5, CYBB, BID, DNAJA1, FGA, PSME4, AXL, ORM2, TIGAR, YWHAE, XBP1, KDR, PPP2R1B, YWHAZ, DBH, NCK1, HIPK2, IL7R, CTNNB1, IFNG, APAF1, DNASE1L3, IL4, TSPO, DHRS2, ENO1, STYXL1, THBS1, USP28, NF1, IFI16, IL10, RFFL, GPX1, MDK, PSMB11, RACK1, PAK2, GPER1, RNF34, BAX, MAP3K11, PTPMT1, AGTR2, IGF1, PDCD1, TERT, PTEN, BMP4, EPO, FAIM2, PIP, BCL2

Column: 41598_2022_12610_MOESM2_ESM.xlsx-Supplementary_Table_S11-Unnamed_29
Caption: of patients in the BKT cohort are shown in Table 1 and Supplementary Table **S1**  Supplementary Tables
Genes (64): DDT, RAPGEF2, ATP2A1, IL6, CASP8, SIVA1, ING2, PLAGL2, BOK, ATF4, DNASE2, ZC3HC1, TOPORS, E2F1, SPOP, UCN, ABCC2, DNASE2B, MARCHF7, NFE2L2, PIP, ANGPTL4, INS, UBQLN1, GHRL, AKT1, AXL, CCL5, YWHAG, ADNP, PINK1, ELL3, OLFM1, FGB, RGCC, IL10, HSPD1, APOH, CTSZ, RAF1, BCL10, TP53, HSPA1A, TRPM7, PRKCD, BCL2, LGALS9, CLU, MYB, IFNGR1, TNFAIP3, PAM16, SPI1, FOXP1, PTEN, IL2, CCL2, ADGRB1, PYCARD, TLR1, TNFRSF13B, DEDD2, GCLM, EPO

Column: 41598_2022_12610_MOESM2_ESM.xlsx-Supplementary_Table_S11-Unnamed_30
Caption: of patients in the BKT cohort are shown in Table 1 and Supplementary Table **S1**  Supplementary Tables
Genes (65): CX3CR1, MAL, MSH6, TP53, DCC, CXCR2, TP63, NCK2, WNT5A, RAC1, BCL2L12, PTPRC, PRELID1, MYBL2, PRKCQ, BCL2L1, GSN, NOD2, WWOX, ENDOG, SELENOS, OPA1, YWHAH, SCG2, GPX1, IL7R, APP, IDO1, PDPK1, FGF10, HGF, SFN, TLR4, HNF1B, NMT1, VAV3, PELI1, EYA4, LMBR1L, HSPE1, NMNAT1, SKIL, PDE1A, AURKB, HSPB1, MAP2K4, IL13, PMAIP1, DHX9, MAPK7, BCL3, AKT1, PTGIS, FZD9, CLCF1, LRRK2, SPHK2, TFDP1, ITPRIP, FLCN, PELI3, SPRY2, LTF, COL1A1, ECSCR

Column: 41598_2022_12610_MOESM2_ESM.xlsx-Supplementary_Table_S11-Unnamed_31
Caption: of patients in the BKT cohort are shown in Table 1 and Supplementary Table **S1**  Supplementary Tables
Genes (66): TMBIM1, TGFB2, CDKN1A, LGALS14, AKT1, EYA1, RBCK1, PPP1R10, EDARADD, RPL26, PPP1R13B, YWHAZ, PRKCQ, HIF1A, CASP8, AGER, IL20RA, AARS1, TNFRSF21, CD44, CDIP1, HLA-G, DDX3X, PDX1, TNIP2, SNAI2, CLIP3, RAC2, CXCR2, BLOC1S2, SCRT2, DOCK8, JMY, ING2, LILRA5, ADAM17, ACER2, PF4, ATF4, IL12A, FGFR1, MDM2, BOK, PPARG, RET, TFDP2, JAK3, SERPINB13, SYVN1, GSTP1, ATF3, BMF, BNIP3, PRODH, MAVS, CCR2, SFRP4, BAX, UNC13B, FYN, PMAIP1, COL2A1, TXN, PRKN, RTKN2, CD27

Column: 41598_2022_12610_MOESM2_ESM.xlsx-Supplementary_Table_S11-Unnamed_32
Caption: of patients in the BKT cohort are shown in Table 1 and Supplementary Table **S1**  Supplementary Tables
Genes (65): ATM, BCL2L1, EYA2, ZC3H8, AEN, FAS, ARG2, TMEM102, FAP, BAX, DDIT3, MAPK7, TYROBP, HSPB1, TNFRSF1A, PRKN, TP53, LGALS14, FOXL2, HTT, SEPTIN4, IL12B, YBX3, ZNF205, TCP1, AMBRA1, NDNF, SFRP1, PYDC1, HMOX1, RARA, PEA15, SOD2, RNF183, RAMP2, MIF, INS, RNF112, SNAI1, IVNS1ABP, AGT, MAP2K4, CX3CL1, SLC35F6, PPP1CA, THBS1, CD74, ITGA4, CREB3L1, DIABLO, SLC39A10, GLI3, DDIAS, SIRT1, HIC1, ADORA2A, IL10, MYBBP1A, NLRC3, FGG, TXNDC12, GABRA5, OCSTAMP, BID, NF1

Column: 41598_2022_12610_MOESM2_ESM.xlsx-Supplementary_Table_S11-Unnamed_33
Caption: of patients in the BKT cohort are shown in Table 1 and Supplementary Table **S1**  Supplementary Tables
Genes (64): MAPKAPK2, TRIM32, ICAM1, RGL2, TIA1, PPP2R1A, PYGL, FCER1G, EIF2AK3, CASP8, SFRP1, PTEN, IFIH1, JAK2, GPAM, CRHBP, SFRP2, STK4, LGALS3, PDX1, NGF, LGALS13, AGTR2, KRIT1, ATG7, IDO1, TNFRSF1B, FBXW7, PIAS4, SIRT2, GAS6, THRA, RHOT1, NR4A3, HMOX1, GPER1, NACC2, FASLG, TAF9, CTSC, EYA3, MARCHF7, TP53BP2, TRADD, ILK, BCL2, CAV1, FAM162A, IL10, PMAIP1, HGF, SOD2, NF1, MSH2, TOP2A, NQO1, FAIM2, CCL2, NFKBID, RNF183, RFPL1, GABRB2, CDKN1B, ISL1

Column: 41598_2022_12610_MOESM2_ESM.xlsx-Supplementary_Table_S11-Unnamed_34
Caption: of patients in the BKT cohort are shown in Table 1 and Supplementary Table **S1**  Supplementary Tables
Genes (61): VDR, GABRB3, DNAJB6, SFRP2, TPT1, SYT11, RIPK1, RNF31, ACIN1, SKIL, CRIP1, NQO2, SLC46A2, HNRNPK, MAEA, BOK, TNFRSF8, FADD, USP17L24, FASLG, DIO3, SGK3, LGALS9, KDR, INS, CTTN, NOS3, GPX1, ZMYND11, MAPK14, HMGB2, UNC5B, WNT5A, TP53, JAK2, NUPR1, BRCA2, SFPQ, BAK1, HERPUD1, NLRP2B, TP73, KDM1A, TP63, IRF7, NACC2, MSX1, PPP2R1B, BAD, PPP3CC, SRSF6, PML, CD274, STK4, SEMA5A, ADIPOQ, UBD, TGM2, RPS3, GPAM, CDK5RAP3

Column: 41598_2022_12610_MOESM2_ESM.xlsx-Supplementary_Table_S11-Unnamed_35
Caption: of patients in the BKT cohort are shown in Table 1 and Supplementary Table **S1**  Supplementary Tables
Genes (59): LBP, RTKN2, TNFSF10, PAK3, RAG1, STRADB, GPR37L1, TAF9, PPP3R1, IL4, TLR3, LCK, ITPKB, COL18A1, PAK4, SLC46A2, LYN, JAK2, CD27, HIPK1, HIP1R, CASP12, ANP32B, PELI3, FGF20, HMOX1, PARP1, AKAP12, IFI16, SHARPIN, BMPR1B, FZD5, RBM10, BMP5, PSMA8, MUC1, SIRT1, DICER1, CAMK2A, NMNAT1, LRP6, PAX8, PINK1, FADD, BMP7, GPS2, ANXA1, ATAD5, DLX1, TMEM14A, PTPN2, MAP3K5, DNAJC10, NOX1, SERPINE1, THBS1, YWHAB, SPPL2B, FASTK

Column: 41598_2022_12610_MOESM2_ESM.xlsx-Supplementary_Table_S11-Unnamed_36
Caption: of patients in the BKT cohort are shown in Table 1 and Supplementary Table **S1**  Supplementary Tables
Genes (53): SERINC3, ADAR, PTPN2, DDIAS, LTK, BMPR1B, MAPK8, ELL3, JAK3, RRM2B, SOD1, FZD5, DDX47, ATP5IF1, ARL6IP5, PYCARD, FYN, HSPA1A, ING2, SLC25A4, BOK, DAPK2, MAPK7, GDNF, CFLAR, ERBB3, RNF186, YWHAE, MT3, IL6, FADD, BAX, ZNF385B, TLR4, COA8, CAMK2D, LILRA4, ZC3H12A, BCL6, LEP, STK3, SPOP, HCLS1, ATN1, FIS1, BBC3, CSF2, CASP3, TP53, COMMD7, GCG, C2, TCF7L2

Column: 41598_2022_12610_MOESM2_ESM.xlsx-Supplementary_Table_S11-Unnamed_37
Caption: of patients in the BKT cohort are shown in Table 1 and Supplementary Table **S1**  Supplementary Tables
Genes (57): HIF1A, SGMS1, HSPA1B, PIN1, ERP29, PYCARD, RAG1, YWHAG, BCL2L12, C3, MCL1, MT-CO2, MAP2K5, ARMCX5-GPRASP2, AKT1, MAGEA3, TEK, TP73, MFN2, FOXB1, CSNK2A1, BBC3, MAP3K5, TP53, LGALS9, BAD, MIF, CCL5, MEGF10, RBCK1, TNFRSF10B, RIGI, STK4, AIFM1, ARHGEF2, PIK3R1, PRKN, IFI6, CAPN2, FRMD8, PAX8, ARG2, SELENOS, DAB2IP, CIDEB, GSTP1, FGA, EN1, TNF, SOD2, CDKN2D, RAD9A, SP100, PYDC2, IL10, SYK, AKR1C3

Column: 41598_2022_12610_MOESM2_ESM.xlsx-Supplementary_Table_S11-Unnamed_38
Caption: of patients in the BKT cohort are shown in Table 1 and Supplementary Table **S1**  Supplementary Tables
Genes (57): THBS1, CIDEB, SMAD3, ICAM1, CDIP1, NME5, PITX3, ZPR1, RPS27L, EYA4, BCL2, FGB, HAVCR2, MCL1, CFLAR, GATA1, ZNF385A, DNM1L, HTRA2, BRCA1, C4A, IL13, TP53BP2, BCL6, CITED2, TMEM109, CYLD, LY96, RPS6, CD40, RBM10, TP53, YWHAH, CCL19, PMAIP1, ADAM17, LGALS3, LPL, SPATA2, DAB2IP, SLC25A5, HCAR2, EN2, TXNIP, TNFRSF10A, BAK1, MIF, TERT, CSNK2A2, P2RX7, EXOG, TRPM7, MLLT11, PTPN1, FBH1, NFE2L2, GCLC

Column: 41598_2022_12610_MOESM2_ESM.xlsx-Supplementary_Table_S11-Unnamed_39
Caption: of patients in the BKT cohort are shown in Table 1 and Supplementary Table **S1**  Supplementary Tables
Genes (53): TNF, TNFAIP3, GSK3A, IL2, ADAM8, LGALS9, STK3, BIRC2, PTPN2, FAIM, FGF10, IL27RA, PDX1, MAPT, STK24, BAG6, YWHAQ, SFN, PDCD1, DEFB114, MDM2, GNA13, CYP1B1, BAX, IGF1, MYOCD, CFLAR, CCL5, C4B, CYBA, PELI1, TMC8, RET, CD44, GDNF, MLH1, TRAF2, COA8, FBXW7, CCL21, SYCP2, FZD3, EPHA7, SHISA5, SLIT2, NOC2L, BCL2L1, GCLM, HTRA2, EYA1, CD40LG, TIMP3, YWHAZ

Column: 41598_2022_12610_MOESM2_ESM.xlsx-Supplementary_Table_S11-Unnamed_40
Caption: of patients in the BKT cohort are shown in Table 1 and Supplementary Table **S1**  Supplementary Tables
Genes (52): GCLC, MDK, PNMA2, BIRC3, ITGA4, CXCL12, ATAD5, PIDD1, FGG, ZNF205, CTH, ZBTB20, HAND2, TOX3, FZD9, SERPINE1, CECR2, GPER1, RPL11, MFN2, CYLD, GSK3B, VNN1, TYRO3, BCL2, ERBB3, RACK1, TRIAP1, TRIB3, EYA2, RIPK3, ARHGEF2, STK4, PIP, MSH2, TNFAIP3, LYN, MIF, FAS, IL2RA, BCL2L1, WFS1, DDIT3, PPIF, ANKRD2, CD74, NGF, PRNP, ZC3H12A, TRAF2, BMP4, AKAP12

Column: 41598_2022_12610_MOESM2_ESM.xlsx-Supplementary_Table_S11-Unnamed_41
Caption: of patients in the BKT cohort are shown in Table 1 and Supplementary Table **S1**  Supplementary Tables
Genes (48): CASP8, BAK1, RPL26, RNF34, TRIM32, BTK, MMP9, ANGPT1, DIABLO, ANGPTL4, GPER1, BAX, NUPR1, DHX9, MUC1, ELL3, STX4, FASLG, CTNNA1, NOL3, GCLM, AKT2, CX3CL1, JAG2, NR1H4, HSPA1A, LMBR1L, BID, PTPN22, TAF9B, EYA3, NOD2, TNFRSF1A, ITM2C, MIF, NGFR, MUL1, GZMB, TP53, TYROBP, BAG3, SCG2, PYCARD, DIDO1, DDX3X, IL1A, MAP3K5, HIPK3

Column: 41598_2022_12610_MOESM2_ESM.xlsx-Supplementary_Table_S11-Unnamed_42
Caption: of patients in the BKT cohort are shown in Table 1 and Supplementary Table **S1**  Supplementary Tables
Genes (51): TRAF1, GRN, NOX1, PKN1, ALKBH7, CTSC, ZNF622, ATM, PDK2, BMP4, FZD9, UNC5B, NKX3-1, WNT5A, MEF2C, MOAP1, SRPX, FEM1B, F2R, BCL2L12, XKR6, IL1B, AIFM1, DDX5, HTRA2, THBS1, FAIM2, RAPSN, CDSN, SNAI2, PDPK1, SPG11, IL6, BAD, PDIA3, GSDME, PYGL, TP53, FAF1, MMP8, BAX, HSPA1B, MCL1, TNIP2, JAK2, HGF, GAS6, MUC1, CTNNB1, RPS3, NFE2L2

Column: 41598_2022_12610_MOESM2_ESM.xlsx-Supplementary_Table_S11-Unnamed_43
Caption: of patients in the BKT cohort are shown in Table 1 and Supplementary Table **S1**  Supplementary Tables
Genes (47): PDPK1, PRKCQ, DOCK8, WWOX, NFATC4, GRIK2, KITLG, PTEN, KDR, P2RX1, BBC3, CAV1, ZNF268, TXNDC5, APOA1, TRAF2, BAG5, BNIP3, PRDX2, TRAP1, YAP1, IL7R, DYRK2, CCL3, ZSWIM2, PLCG1, FGA, RPS7, NDUFS3, FASLG, CHEK2, GSDME, GHSR, TIMP3, SELENOK, HK2, CASP8, MET, NDNF, KDM1A, ZNF675, PTK2B, YBX3, GSK3A, WNT5A, H1-0, GPER1

Column: 41598_2022_12610_MOESM2_ESM.xlsx-Supplementary_Table_S11-Unnamed_44
Caption: of patients in the BKT cohort are shown in Table 1 and Supplementary Table **S1**  Supplementary Tables
Genes (49): MIF, CAST, CFDP1, LGALS14, BNIP3L, LILRB1, HIPK2, MELK, HMGB1, TERT, POU4F2, BCAP31, RPS27L, S100A8, FOXP1, EDA, ARF6, IKBKB, CAV1, NFE2L2, ARRB2, PEA15, IL7, GSK3B, E2F1, MMP3, MAP2K4, PDCD10, HSH2D, HTRA2, BOK, SHARPIN, GPX1, BCL2, PRKCI, ORM1, TP63, HSPA1A, BAX, TNFAIP3, ZC3H8, UNC5B, SIRT1, CXCR2, BIRC7, MEGF10, PMAIP1, CTSH, FGB

Column: 41598_2022_12610_MOESM2_ESM.xlsx-Supplementary_Table_S11-Unnamed_45
Caption: of patients in the BKT cohort are shown in Table 1 and Supplementary Table **S1**  Supplementary Tables
Genes (51): TNF, SLC39A10, SHISA5, ACAA2, C5AR2, HYAL2, RAF1, ORM2, GPX1, TSPO, KRT8, FGF8, DOCK8, MDK, PML, MAPK8IP2, FGF10, BOK, TRAF2, RBM5, PDCD2, E2F2, RIPK1, PPARGC1A, CX3CR1, CFLAR, HSPD1, CD44, ARRB2, CASP1, IRS2, NONO, P2RX7, GSN, GRIN1, PARK7, HMGB2, HIP1R, PPP1R10, MAPK7, SRPK2, PYCARD, ATF4, FCN3, NFKBID, TNFRSF9, S100A9, BCL2L1, IL10, EDN1, ITGA6

Column: 41598_2022_12610_MOESM2_ESM.xlsx-Supplementary_Table_S11-Unnamed_46
Caption: of patients in the BKT cohort are shown in Table 1 and Supplementary Table **S1**  Supplementary Tables
Genes (49): TFDP1, NLRP1, ENDOG, SGK3, MC1R, BOK, MALT1, PDIA3, ANGPT1, EPHA2, DDIT4, FADD, IL23A, ATP5IF1, GABARAP, HIF1A, CD74, ILK, RNF34, BCL2, GRINA, KRIT1, SRPX, PTEN, PDCD1, BECN1, FGFR1, ZC3H8, CDK4, GZMB, RIPK1, TLR3, CD248, AMBRA1, TFAP2A, PMAIP1, OPA1, IDO1, APAF1, NEUROD1, CCDC3, DAB2IP, AR, TRIAP1, KRT18, HAX1, NFE2L2, BID, IFIT2

Column: 41598_2022_12610_MOESM2_ESM.xlsx-Supplementary_Table_S11-Unnamed_47
Caption: of patients in the BKT cohort are shown in Table 1 and Supplementary Table **S1**  Supplementary Tables
Genes (48): ITGAV, SFPQ, POU4F1, PIAS4, SEMA5A, TNFSF12, GSTP1, PTPMT1, TIGAR, GPAM, PF4, NFKBIL1, GPR18, NFKBID, PYCARD, PIK3CB, IRF3, FXN, CFLAR, TFDP2, TLR4, CASP8, FGFR3, RRM2B, FLCN, JAK2, GADD45G, GPNMB, NONO, CASP4, IGF1, PML, MARCO, HSF1, HMOX1, TMBIM6, BCL10, RIPK1, TFAP2B, FADD, PANO1, PDPK1, NFE2L2, BCL2L1, CYLD, FAIM2, APAF1, HIPK1

Column: 41598_2022_12610_MOESM2_ESM.xlsx-Supplementary_Table_S11-Unnamed_48
Caption: of patients in the BKT cohort are shown in Table 1 and Supplementary Table **S1**  Supplementary Tables
Genes (46): FOXO3, PELI3, ARHGEF2, MCL1, XKR7, ITPRIP, DAPK3, CD36, AURKB, CYCS, TGFB2, SIAH1, HTT, JUN, PIK3CD, ENO1, GFRAL, RNPS1, AKT1, PIK3R1, RFFL, IRF7, HRAS, P4HB, PTEN, UBQLN1, BAK1, PRAMEF27, FGG, HSH2D, TP53, MERTK, PPP1R10, CASP8, TNFSF10, CCL2, KARS1, SORT1, BCL10, ORM1, POU4F2, TAF9B, TNF, PRKN, PYCARD, IFNB1

Column: 41598_2022_12610_MOESM2_ESM.xlsx-Supplementary_Table_S11-Unnamed_49
Caption: of patients in the BKT cohort are shown in Table 1 and Supplementary Table **S1**  Supplementary Tables
Genes (48): FAIM2, SCARB1, CD27, TP53, IRS2, AMBRA1, HGF, RRN3, TLR9, SERPINE1, DBH, SKIL, FADD, PPARG, ITPKB, TP53BP2, TRIM2, CEACAM5, SPPL2A, FAS, KRT8, TNF, F2RL1, SCRT2, PSME3, SERINC3, DNAJA3, LGALS3, FYN, EP300, IL6, LMNA, CD274, TXNDC12, PIP, ECSCR, RGL2, BID, TRAF2, CLU, CLEC4A, PRKN, SLC46A2, PIK3R1, HSP90AB1, MAP3K5, HDAC1, CD14

Column: 41598_2022_12610_MOESM2_ESM.xlsx-Supplementary_Table_S11-Unnamed_50
Caption: of patients in the BKT cohort are shown in Table 1 and Supplementary Table **S1**  Supplementary Tables
Genes (47): FADD, MADD, CHCHD10, BMPR2, PML, ADAM10, PAWR, LMNA, TP73, SFRP2, MET, NDUFA13, FOXP3, CD74, BAX, CREB3, FABP4, SGK3, AXL, IFT57, DEDD2, SPATA2, IFI6, KPNA1, KRT18, NRBP2, TRAF2, SASH3, RGL2, JAK3, LRRK2, HIF1A, USP28, WFS1, HMGB2, CD27, INHBA, NCSTN, HIPK1, ANGPTL4, BCL10, IKBKG, MOAP1, GSTP1, MLLT11, SOD1, TP53

Column: 41598_2022_12610_MOESM2_ESM.xlsx-Supplementary_Table_S11-Unnamed_51
Caption: of patients in the BKT cohort are shown in Table 1 and Supplementary Table **S1**  Supplementary Tables
Genes (40): ARG2, BMP7, COL2A1, BAX, TYROBP, PIAS4, HMOX1, PTK2B, APOE, DDIT3, SELENOS, LIMS1, HDAC2, INHBB, KPNB1, RAG1, TRIAP1, TMBIM1, AZU1, HNRNPK, MADD, UCN, BOK, YWHAB, GHRL, BCL10, POLB, YWHAQ, SEMA4D, MMP3, CDK5, PEA15, PDE8A, PELI3, SFRP2, XBP1, MPV17L, PIDD1, ADNP, EPO

Column: 41598_2022_12610_MOESM2_ESM.xlsx-Supplementary_Table_S11-Unnamed_52
Caption: of patients in the BKT cohort are shown in Table 1 and Supplementary Table **S1**  Supplementary Tables
Genes (40): SFRP1, DIABLO, PSEN1, ACP5, LGALS3, TEK, DDX3X, PDPK1, FYN, CD3G, DNAJA1, AKT1, CHAC1, XKR5, FZD9, DDIT4, BCL6, CARD8, DHRS2, BCL2, TRADD, ZNF385A, ATF4, CASP2, HLA-E, PRKCQ, JAK2, BNIP3, RIPK3, CEBPB, STK26, YWHAE, ILK, LTA, TAF9B, CLCF1, HSPA1A, TP53, JMY, BMP7

Column: 41598_2022_12610_MOESM2_ESM.xlsx-Supplementary_Table_S11-Unnamed_53
Caption: of patients in the BKT cohort are shown in Table 1 and Supplementary Table **S1**  Supplementary Tables
Genes (39): LGALS14, HSPA1B, YWHAG, RPS6, BACE1, ISL1, TRIM32, ERCC6, NFE2L2, OXR1, FAF1, CASP3, BAG6, TRIM13, MCL1, PLAUR, TERT, HMGB1, ADORA1, HSPA1A, GSDME, TMEM161A, INCA1, RIPK1, XKR9, AURKB, SERPINB13, UBB, CASP8, PTAFR, ERRFI1, BAD, HIGD1A, SFRP2, LGALS9, BCL3, LTB, IFI6, CIB1
